Paper: PMC11079817
Gene lists read by software from the paper's tables and supplementary files (Rummagene). Names were converted to human gene symbols, whatever the organism studied; row order is not kept.

Column: Table_1.xlsx-Table_1-Unnamed_3
Genes (14): CD22, TNFRSF17, CD7, DLL3, CD70, FOLH1, CD274, IL3RA, CD5, CD19, KLRK1, CD33, ROBO1, TACSTD2
